Gene lists read by software from the paper's tables and supplementary files (Rummagene). Names were converted to human gene symbols, whatever the organism studied; row order is not kept.

Genes (1068): A1BG AARD ABCA12 ABCC2 ACER1 ACOT12 ACSM1 ACSM4 ACSS3 ACTBL2 ACTN2 ADAM29 ADAM7 ADAMTS1 ADAMTS16 ADAMTS20 ADAMTS5 ADAMTSL1 ADARB2 ADCY8 ADCYAP1R1 ADD2 ADGRL3 ADHFE1 ADTRP AGBL1 AGR2 AGTR1 AIM2 AKNA ALK ALKAL1 ALX1 ALX3 AMIGO3 AMPH ANGPT2 ANKMY1 ANKRD34C ANKRD40CL ANKRD53 AOX1 APOBEC1 APOC2 APOLD1 AQP1 ARHGAP15 ARHGAP20 ARRDC2 ASB10 ASB18 ASTN1 ATP10A ATP13A3 ATP13A5 AVPR1A AZGP1 B3GALNT1 B3GAT2 B3GNT7 BAIAP2L2 BARHL1 BARHL2 BARX1 BCAT1 BECN2 BEND4 BEST2 BFSP2 BNC1 BPIFA2 BPIFA3 BPIFB1 BPIFB2 BPIFB3 BPIFB6 BRINP1 BRINP2 BST1 BTG4 BTNL3 C12orf42 C13orf46 C14orf39 C16orf96 C19orf33 C19orf67 C1QL2 C1QTNF8 C1QTNF9 C1orf141 C1orf210 C2orf78 C5orf58 C8orf34 C8orf88 C9orf50 CA10 CA3 CACNA1E CACNA2D3 CACNG3 CADM2 CALCR CAPZA3 CARD14 CARTPT CASP14 CASR CBLC CBLN2 CBLN4 CCBE1 CCDC106 CCDC169 CCDC178 CCDC27 CCDC8 CCDC81 CCL11 CCL8 CCNA1 CCT4 CCT8L2 CD33 CD34 CD38 CD8A CD8B CDH11 CDH13 CDH2 CDH20 CDH4 CDH8 CDO1 CEACAM18 CEP15 CERS3 CFAP144 CFAP157 CFHR5 CGAS CGB1 CGB2 CGB5 CHAT CHODL CHRM2 CHRNA6 CHST2 CIART CIDEA CLDN10 CLDN18 CLDN6 CLEC14A CLEC4D CLEC4G CLEC9A CLIP4 CLVS2 CLXN CMTM2 CMTM3 CMYA5 CNFN CNGA3 CNKSR1 CNMD CNRIP1 CNTN4 CNTN6 CNTNAP2 CNTNAP5 COL14A1 COL20A1 COL25A1 COL4A1 COL4A2 COL6A6 CPN1 CPXM1 CR1 CR1L CRH CRHR2 CRIP3 CRISPLD1 CRTAC1 CRYGD CSNK1A1L CST1 CST2 CST5 CUX2 CXCL14 CXCL5 CYP11B1 CYP26C1 CYP2W1 CYP4F11 CYP7B1 CYYR1 DAB1 DBH DBNDD2 DBX1 DBX2 DCAF4L2 DCLK1 DDI1 DDX25 DDX4 DEFB118 DEFB119 DEFB121 DEFB130A DEFB132 DGKI DKK2 DLC1 DLEC1 DLEU7 DMRT1 DMRTA1 DNAH11 DNAH6 DNAH8 DOK5 DPPA2 DPYS DRD1 DRD5 DRGX DYNLT5 DYRK4 EBF1 ECRG4 EDNRB EFCAB6 EFCAB9 EFCC1 EFEMP1 EFNA2 EGFLAM EHD3 EID3 ELF5 ELMO1 EMILIN1 ENGASE ENPP2 EPHA6 EPHA7 EPHX4 ERBB4 ERICH3 ERLN ERVV-2 ESR1 EVPL EYA4 F10 FADS2 FAM110B FAM135B FAM13A FAM162B FAM163A FAM184B FAM209B FAM237A FAM237B FAT3 FBLIM1 FBN1 FBN2 FCN1 FCN2 FERD3L FERMT3 FEZF2 FFAR2 FGF14 FGF5 FGF6 FGF8 FGL2 FIBIN FIGLA FIGN FIMP1 FLI1 FLRT2 FLYWCH1 FNDC1 FOLH1 FOXB1 FOXB2 FOXD4 FOXE1 FOXI2 FOXL1 FOXL3 FPR1 FREM3 FRG2C FRK FRMD1 FRZB FSCN2 FSIP2 FSTL1 FUT6 FUT9 G0S2 GABRA1 GABRA4 GABRA5 GAD2 GALNT13 GALNT17 GALNTL6 GALR2 GARIN5B GARIN6 GATA2 GATM GBGT1 GCM2 GDAP1L1 GDF6 GDNF GFRA1 GFRA2 GFRA4 GGT1 GGTLC1 GHSR GIP GJA4 GJD2 GJD4 GK2 GLDC GLIPR1 GLIPR1L1 GLP2R GLRA3 GLRB GML GNB4 GNE GPC6 GPM6A GPR150 GPR156 GPR183 GPR25 GPR27 GPR32 GPR75 GPR83 GPX2 GRAMD1B GREB1L GRIA2 GRIK1 GRIN2A GRK7 GRM1 GRM7 GSC2 GSG1L2 GSTM2 GSX1 GTF2A1L GUCY1A2 GUCY1B1 GYPC GZMM H1-1 H2AC14 H2AC16 H2BC14 H2BC3 H2BC6 H2BC9 H3-7 H3C11 H3C3 H3C6 H3Y2 H4C6 H4C9 HAO1 HBB HBE1 HCK HCRTR2 HECW1 HKDC1 HNF4A HNRNPCL1 HORMAD2 HOXA2 HOXA5 HOXA6 HOXB4 HOXB5 HOXC10 HOXC13 HOXC9 HOXD10 HOXD12 HPSE2 HRH2 HS3ST2 HSD17B14 HSF4 HTR1B HTR1E HTRA4 IGFL2 IGSF23 IL16 IL1A IL32 INPP5D IPO7 IRAK3 IRF4 IRX2 IRX4 IRX6 ITGA4 ITGA8 ITGB6 ITGBL1 ITIH5 ITPRID1 JAM3 KAZN KBTBD12 KCNA1 KCNA3 KCNA4 KCNC2 KCNG1 KCNH7 KCNIP4 KCNJ18 KCNJ3 KCNK16 KCNK2 KCNQ5 KCNT2 KDR KHDC1L KHDRBS2 KIF16B KIF2B KIF4B KIRREL3 KLF11 KLHL40 KLK1 KRABD3 KRT1 KRT17 KRT26 KRT7 KRT73 KRT76 KRTAP11-1 KRTAP13-1 KRTAP13-2 KRTAP13-4 KRTAP19-1 KRTAP19-3 KRTAP20-2 KRTAP20-3 KRTAP22-1 KRTAP23-1 KRTAP24-1 KRTAP8-1 KY LAMA2 LAYN LBX2 LCE1A LCE3C LCE3D LCE4A LEUTX LGALS3BP LGALS4 LHX5 LIN28A LMX1A LONRF2 LRFN5 LRRC37A2 LRRC4 LRRC43 LRRC53 LRRC73 LRRIQ4 LRTM1 LTB4R LTF LTK LUZP2 LVRN LY6K M1AP MAB21L2 MAB21L4 MAD1L1 MAEL MAGI2 MAJIN MAL MAP10 MAP4K1 MAP9 MARCHF11 MCHR2 MDFI MDGA2 MEDAG MEST METTL24 MICU3 MINAR1 MISP MKX MLNR MMP16 MMP2 MOS MRGPRG MSC MSR1 MST1R MT1HL1 MUC15 MUC16 MYOD1 MYT1L NALCN NALF1 NCAM2 NECAB1 NEFH NEFL NEFM NELL1 NETO1 NEUROG1 NGEF NID1 NID2 NIPSNAP1 NKAPL NKX2-4 NKX2-6 NKX6-3 NLRP11 NLRP13 NLRP9 NNAT NOL3 NOVA1 NPAS4 NPBWR1 NPFFR1 NPFFR2 NPTX2 NPY NPY2R NR1I2 NR2E1 NRG1 NRG3 NTNG1 NTRK3 NTSR1 NXNL1 NXPH2 OBP2A OC90 OLIG2 OLIG3 ONECUT1 OPCML OPRK1 OPRM1 OR10G9 OR13C8 OR14A2 OR14C36 OR14K1 OR1A2 OR1G1 OR1L6 OR1M1 OR2C3 OR2G2 OR2G3 OR2L8 OR2M2 OR2M4 OR4A15 OR4A16 OR4B1 OR4D11 OR4D6 OR51B2 OR51F1 OR51S1 OR51V1 OR52A5 OR52B4 OR52E4 OR52J3 OR5H15 OR5I1 OR5K1 OR5K2 OR5L2 OR5M10 OR5M8 OR5M9 OR6B3 OR6C65 OR6F1 OR6K2 OR6P1 OR6Y1 OR7A10 OR7C2 OR7G2 OR8A1 OR8B12 OR8B4 OR8H3 OR8I2 OR8S1 OR8U3 OSM OSMR OSTN OTOP1 OTP OTX2 PABPC4L PAEP PALM2AKAP2 PAQR9 PCDH10 PCDH17 PCDH8 PCDHA12 PCDHA3 PCDHA4 PCDHA6 PCDHAC1 PCDHAC2 PCDHB15 PCDHB3 PCDHGA11 PCDHGA12 PCDHGA2 PCDHGA3 PCDHGA5 PCDHGA6 PCDHGA8 PCDHGA9 PCDHGB3 PCDHGB5 PCDHGB6 PCDHGB7 PCDHGC4 PCK1 PCSK2 PDE10A PDE1C PDE4A PDE4B PDE4D PDGFD PDHA2 PDZRN4 PEG3 PENK PERM1 PEX5L PGK2 PGLYRP1 PHGR1 PHOX2A PHYHIP PHYHIPL PIGB PIGR PIK3C2G PKD2L2 PKDREJ PKP1 PKP3 PLA2G12B PLB1 PLBD1 PLCZ1 PLD5 PLEKHA2 PLEKHA6 PLEKHG5 PLPP4 PLPPR5 PNPLA5 POLR2D POM121L12 POPDC1 POTEE POU3F3 POU4F2 POU4F3 PPDPFL PPP1R14D PPP1R16B PPP1R3C PPP2R2B PRAC1 PRAC2 PRAMEF15 PRAMEF20 PRAMEF4 PRDM12 PRDM14 PREX2 PRKG2 PRLHR PROCA1 PRODH2 PROKR2 PRR20G PRRT3 PRSS8 PSG1 PSG11 PSG3 PSG7 PSG8 PTF1A PTGFR PTGIS PTH2R PTK6 PTPN20 PTPN5 PTPRD PTPRO PTPRR PTPRT PUS3 PXDN PYDC1 QKI QRFP QRFPR RAB17 RAB25 RAB34 RAB6C RAC3 RALYL RASAL3 RASGRF1 RAX RBBP8NL RBM24 RBP1 REC114 RERG RFPL2 RFPL4B RGS22 RGS7BP RIC3 RIMS1 RIMS2 RIPOR3 RIT2 RNASE12 RNF212 RNF212B RNF223 RP1 RPL39L RSPO2 RUNX3 S100P S1PR3 SALL1 SALL4 SCGB1D1 SCN10A SCNN1D SDC2 SEC31B SERP2 SERPINB5 SERTM1 SFMBT2 SFN SFRP1 SFRP2 SGK2 SHCBP1L SHISA9 SHISAL1 SHISAL2A SHISAL2B SIGLEC10 SIGLEC11 SIGLEC12 SIGLEC7 SIGLEC8 SIM1 SIRPD SIX6 SLC13A3 SLC13A4 SLC13A5 SLC22A25 SLC24A2 SLC24A5 SLC30A8 SLC32A1 SLC35F3 SLC35F4 SLC36A3 SLC39A4 SLC3A1 SLC43A3 SLC44A2 SLC46A2 SLC5A7 SLC6A15 SLC6A2 SLC6A7 SLC7A14 SLC8A1 SLC8A3 SLFN12 SLFN13 SLITRK1 SLURP2 SMIM17 SMIM43 SNAP25 SNAP91 SNTG1 SNX32 SOCS2 SOHLH1 SOHLH2 SORCS1 SORCS3 SOX11 SOX17 SOX21 SOX7 SPAG6 SPARC SPART SPATA16 SPATA19 SPATA31D1 SPATA31F3 SPATA32 SPDYA SPHKAP SPTBN5 SRD5A2 SRRM4 SST SSTR4 ST6GALNAC5 ST8SIA2 ST8SIA3 ST8SIA4 ST8SIA5 STK32B STOM STOX2 SUN5 SUSD5 SV2A SYCN SYCP2L SYNPR SYT1 SYT14 SYT6 SYT9 TACO1 TAFA4 TBC1D30 TBX15 TBX18 TBX20 TBX4 TBXT TCF21 TCF24 TCF7 TCP10L TCP11 TEKT1 TENT5B TERT TEX29 TEX36 TEX47 TFPI2 TGFBI THSD7B TIGD7 TINAG TIPE3 TLDC2 TLL1 TLX3 TM4SF19 TMEFF2 TMEM106A TMEM108 TMEM132D TMEM139 TMEM184A TMEM190 TMEM196 TMEM215 TMEM220 TMEM26 TMEM271 TMPRSS11B TMPRSS3 TNFRSF10A TNFRSF8 TNFSF11 TNNT3 TNP1 TNS4 TPSB2 TPSD1 TRH TRHDE TRIL TRIM29 TRIM49D1 TRIM58 TRIM64C TRIM67 TRIM71 TRIML1 TRPC4 TRPC6 TSPYL5 TSSK1B TTN TUBA3C TUBB6 TUSC3 TWIST1 TWIST2 TYW2 UBE2QL1 UGT3A1 UGT3A2 UNC5C UPB1 USP17L18 USP17L2 USP17L7 USP8 VAV3 VEGFC VIPR2 VMO1 VSTM2A VSTM2B VSX1 VWC2 WDR59 WDR86 WRAP73 WT1 ZBTB38 ZBTB40 ZC3H11B ZC3H4 ZDHHC11 ZFP82 ZIC1 ZIC4 ZIC5 ZIK1 ZIM2 ZNF132 ZNF134 ZNF135 ZNF154 ZNF169 ZNF197 ZNF229 ZNF254 ZNF304 ZNF331 ZNF334 ZNF354C ZNF382 ZNF415 ZNF418 ZNF454 ZNF471 ZNF479 ZNF492 ZNF541 ZNF549 ZNF556 ZNF559-ZNF177 ZNF560 ZNF568 ZNF572 ZNF578 ZNF582 ZNF655 ZNF660 ZNF667 ZNF671 ZNF677 ZNF716 ZNF726 ZNF727 ZNF732 ZNF735 ZNF75A ZNF790 ZNF793 ZNF804A ZNF804B ZNF814 ZNF829 ZNF835 ZNF875 ZNF879 ZNF98 ZNF99 ZPBP2 ZSCAN12 ZSCAN23 ZSCAN5B ZSWIM2
Column: 13148_2025_1817_MOESM2_ESM.xlsx-Promoter_DMRs_EOCRC_vs_NAT-gene_name

Genes (1166): AANAT ABCB4 ABCB6 ABCB9 ABLIM1 ACBD3 ACKR2 ACOT2 ACRBP ACTR3B ACTR8 ADAD1 ADAMDEC1 ADCK1 ADCK5 ADGRE2 ADSS2 AGBL2 AGFG1 AGGF1 AGMAT AGO1 AGXT AHCY AHR AHSG AIFM2 AIPL1 AK1 AKAP10 AKR7A3 ALAD ALDH2 ALG1 ALG6 ALPP AMFR AMH ANKDD1A ANKRD18A ANKRD36C ANXA3 ANXA6 AOC1 AP1B1 AP2M1 AP3M2 APOBEC3F APOL1 APOL2 APOL3 AQP3 AQR ARHGAP17 ARL8B ARNT2 ARPC3 ARPP19 ARRDC5 ARSI ASB5 ASB6 ASB8 ASCL5 ASNS ASRGL1 ATG16L1 ATP5MF ATP5MJ ATP6V1F ATPAF1 ATRIP AXL B3GLCT B3GNT6 B9D2 BAG2 BATF2 BAZ2A BCAR3 BCAS1 BCL7C BECN1 BEGAIN BHLHA9 BICD1 BICDL2 BID BIN3 BIRC5 BIRC7 BLOC1S4 BLTP3B BMP5 BNIP1 BOC BOD1L2 BOLA1 BOLA3 BOLL BORCS6 BORCS7 BRAT1 BRD7 BRDT BRME1 BSPRY BTAF1 BTBD1 BTBD6 BTC BTG2 BTLA BTN2A2 BTNL9 C12orf76 C14orf93 C15orf40 C16orf54 C18orf32 C19orf33 C19orf53 C19orf67 C1QTNF9B C1RL C1orf167 C1orf232 C1orf56 C20orf202 C2CD2 C2CD4B C5orf46 C7orf33 C8orf76 CA12 CACNB1 CACNG1 CALHM3 CAMSAP1 CAMSAP2 CAPN11 CAPN2 CAPNS2 CAPS2 CARHSP1 CASKIN1 CASZ1 CATSPERE CBFB CBLC CC2D1A CCAR1 CCAR2 CCDC110 CCDC117 CCDC68 CCDC71L CCM2L CCR5 CCSER2 CCZ1 CCZ1B CD101 CD14 CD180 CDA CDC16 CDC42 CDC42EP1 CDH15 CDK10 CDK12 CDK18 CDK5R1 CDON CEBPZOS CEMP1 CEND1 CENPM CEP131 CETN1 CFAP53 CFAP69 CGNL1 CGREF1 CHCHD6 CHIA CHML CHMP2A CHMP4A CHPF2 CHRD CHST14 CHST3 CLBA1 CLC CLCN7 CLDN4 CLEC16A CLEC2A CLEC9A CLIC5 CLINT1 CLK1 CLTB CMAS CMBL CMPK1 CMTM1 CMTM8 CMTR2 CNFN COL5A3 COMTD1 COPS9 COQ6 COX16 CPLANE2 CPNE6 CPNE9 CPPED1 CPT1B CPT2 CPTP CRADD CRCP CRY2 CRYGA CRYGC CRYGD CSF1 CSH2 CSPG4 CSPP1 CSRP3 CST3 CST7 CTXN1 CXCR1 CYB5R3 CYBRD1 CYFIP2 CYP2J2 CYP4X1 CYTH4 CYTIP DAP DBF4B DCAF4 DCAF4L2 DCDC2B DCLK2 DCP1B DDI1 DDRGK1 DDX1 DDX27 DDX56 DEFA1 DEFA4 DEFB128 DEPP1 DGKA DHODH DHRS7B DHRS7C DHRS9 DHX15 DHX32 DISP1 DLEC1 DMAC1 DMRTB1 DNA2 DNAH9 DNAJB12 DNAJC11 DNAJC12 DNAJC5G DND1 DNPH1 DOCK8 DPH7 DPPA5 DPRX DPT DRC1 DSTYK DUS3L DUSP12 DUSP22 DVL3 DYNC1I1 DYNC1LI2 DYNC2I1 DYNC2I2 DYNLL2 DYNLT2B E2F2 E2F4 E2F6 ECHDC2 ECI1 EDDM3A EGFR EI24 EIF2S3B EIF3M ELF3 ELK4 ELOA2 ELOVL7 ELP6 EMC10 EMC4 EML5 ENDOG ENDOU ENTPD8 EPB41L4B ERGIC1 ERI1 ERO1A ERP27 ERVFRD-1 ETV3L EVL EVPL EXOC1 EXOG EZH1 FABP6 FADD FAF1 FAHD2B FAM131B FAM151B FAM167B FAM170A FAM174B FAM180B FANK1 FAXDC2 FBXO25 FBXO42 FBXW10B FCAMR FCRL6 FDPS FER FGB FGF2 FGR FHAD1 FHIP2B FHL2 FLYWCH1 FN3KRP FNDC5 FNIP2 FOSL1 FOXD4L1 FOXK1 FPR1 FREM1 FRMD1 FSD1L FUT5 FUT7 FXYD6 FZR1 GAL3ST3 GALNT12 GATAD1 GATAD2A GATB GBP1 GBP2 GGT7 GGTLC1 GHDC GINS4 GLO1 GLS2 GMFB GMIP GML GNAT3 GNG2 GNG8 GNPDA1 GP2 GP5 GPATCH1 GPATCH2L GPATCH8 GPHRA GPIHBP1 GPR160 GPR171 GPRIN2 GPX3 GRAMD1C GREB1 GRIN3B GSDMB GSR GSTM2 GTF2A1L GUCA1B GUSB GZMH H2BC18 H3-5 H3C13 H6PD HABP2 HACD3 HARS2 HCAR2 HDAC10 HDDC2 HEATR3 HEATR6 HEPHL1 HERC6 HHIPL2 HID1 HK2 HNF4A HPS6 HROB HSBP1 HSD17B1 HSF5 HSPA12B HSPA5 HSPA6 HSPB7 HSPB8 HSPG2 HTATIP2 HTR2B IARS2 IDH2 IER3IP1 IFFO2 IFITM3 IFNK IFNL1 IFT22 IGF2BP2 IGSF3 IL12B IL17C IL17RD IL17RE IL1R2 IL22RA2 IMPA1 INPP4A INPP5E INTS11 INTS15 IPO4 IQCJ-SCHIP1 IQGAP3 IRAG2 IRAK2 IRF6 ITGAD ITGAE ITGAX ITGB5 ITGB7 ITIH1 ITPRIPL2 JADE1 JAGN1 JAZF1 JHY JTB KANK2 KANK4 KATNBL1 KCNC4 KCNG2 KCNIP2 KCNJ11 KCNK7 KCNQ3 KCNQ4 KCTD14 KCTD5 KDM5B KHDC1 KIAA1549L KIAA1958 KIAA2013 KIF13B KIF4B KIF7 KLF2 KLHDC4 KLHL10 KLHL36 KMT2C KNSTRN KRT36 KRT81 KRT83 KRT85 KRTAP10-2 KRTAP19-7 KRTAP27-1 KRTAP4-1 KRTAP5-10 KRTAP5-11 LACTB LALBA LAMB4 LAMC3 LAMP1 LAMP3 LAT2 LCE3D LCN2 LDAF1 LDAH LDHAL6A LDLRAP1 LEMD1 LGALS9C LGMN LIPF LIPM LIX1 LMTK2 LOXHD1 LPCAT2 LRFN1 LRP8 LRRC59 LRRC73 LRRC74A LRRC75A LRRN2 LSM10 LSM12 LTK LYPLAL1 LYZL1 LYZL2 MAEL MALL MAMSTR MANEAL MAP1S MAP6 MAP6D1 MAPK13 MAPKAPK2 MAPRE3 MARCHF10 MARCHF8 MARCKSL1 MARVELD1 MAST2 MB MBD2 MBOAT2 MCMDC2 MED13L MED24 MED27 MEI4 MEIOSIN MELK MEPE METTL22 MFAP2 MIEF2 MISO1 MKRN1 MLST8 MLXIPL MMP17 MMP24OS MMP7 MOB3B MOGAT3 MOGS MORN3 MORN4 MPI MREG MROH2B MRPL11 MRPL16 MRPL19 MRPL52 MRPS25 MRS2 MS4A15 MT1HL1 MTFMT MTG1 MTHFD2 MTMR14 MTMR4 MTNR1A MUC15 MUL1 MX1 MYL4 MYO1B MYO5C MYO7B MYOC NAGLU NANOS2 NAP1L5 NCOA5 NDST2 NDUFB2 NDUFB6 NEBL NECAP2 NEK3 NENF NET1 NFE2L1 NFIX NFYB NHEJ1 NHLH1 NHLH2 NIPAL4 NIPSNAP1 NLK NME4 NMUR2 NOAZFP NOC2L NOL12 NOM1 NOP10 NOP53 NOS3 NR2C2AP NSUN5 NUDT3 NUTM1 OAZ1 OAZ2 OCM2 OGDHL OGFR OMG OOEP OPLAH OPN3 OPN5 OPRD1 OR10A5 OR10H2 OR13J1 OR2L8 OR52B4 OR52I1 OR5H6 OR5K3 OR5K4 OR6C70 OR6S1 OR7C2 ORAI2 OSBPL9 OTOR OTUB1 OVCA2 P2RY12 P3H2 PAG1 PAQR5 PARP1 PBXIP1 PCBD1 PCCB PCDHA6 PCSK6 PCTP PCYT2 PDE6A PDF PDGFB PDIA3 PDIA5 PDLIM1 PDS5A PDZD9 PEBP4 PEG3 PER3 PEX19 PGA3 PGGHG PHACTR1 PHACTR4 PHAF1 PHC3 PHF20 PHYKPL PIAS1 PIGH PIK3CD PINK1 PIRT PITPNM2 PIWIL2 PKP2 PKP3 PLA2G4C PLAC8L1 PLD1 PLD4 PLSCR1 PLXNB2 PNPLA2 PNPLA7 PNPO PODXL2 POFUT4 POGLUT3 POLR2G POLR3K POMGNT1 POMT1 POTED POTEH POTEI POU6F2 PP2D1 PPARD PPIF PPP1R36 PPP1R9A PPP2R2A PPP6C PREB PRELID3A PRELP PRIM1 PRM3 PRPF3 PRPF39 PRR14L PRR15L PRR20G PRR5 PRSS12 PRSS22 PRSS38 PSAPL1 PSMA8 PSMB4 PSMB7 PSMD1 PSMD6 PSMD9 PSTK PTAFR PTCH2 PTDSS2 PTGER1 PTGES PTGS1 PTPN7 PTPRCAP PTPRJ PVR PXDC1 QSOX2 R3HCC1L RAB19 RAB24 RAB3IP RAB5IF RAB7A RABGGTA RAD51B RAD51C RAI1 RALGDS RALGPS2 RAN RAP1A RAP1GAP RAPGEF1 RARS1 RASAL1 RASGRF2 RASL11A RBAK RBBP6 RBBP9 RBM45 RBP3 RCBTB2 RCC2 RCVRN RDH14 REG1B REXO2 REXO4 RFC1 RFLNB RFT1 RGS20 RGS3 RHBDF1 RHBDL2 RHOH RIMS3 RLF RMP64 RNASE6 RNASEH2C RNASEL RNF133 RNF168 RNF19B ROPN1B RPF1 RPL13A RPL22 RPL31 RPL37A RPL6 RPN1 RPRML RPS6KL1 RPS8 RTN4R RTRAF RWDD2B S100A11 S100A16 SAC3D1 SACK1D SAMD11 SAMD3 SAMD9 SCAP SCGB1C1 SCMH1 SCP2 SCUBE3 SDC4 SDSL SEC22A SEL1L2 SEL1L3 SELENOM SEMA3G SERBP1 SERPINB1 SERPINH1 SESN3 SETMAR SFN SFXN1 SGCB SGPL1 SGSM3 SH2D4A SH3BP4 SHCBP1 SHLD1 SHMT1 SIGLEC10 SIKE1 SIT1 SIVA1 SLC10A1 SLC11A2 SLC16A14 SLC16A9 SLC19A3 SLC22A11 SLC23A2 SLC25A20 SLC25A31 SLC25A33 SLC25A37 SLC25A45 SLC28A2 SLC2A10 SLC2A13 SLC2A3 SLC35F6 SLC37A4 SLC39A11 SLC39A4 SLC41A3 SLC45A4 SLC4A3 SLC5A11 SLC67A1 SLC68A1 SLC6A6 SLC7A4 SLC7A8 SLCO4A1 SLFN12L SMOX SMUG1 SNORC SNPH SNRNP35 SNRNP48 SOWAHA SOX13 SP110 SPACA3 SPATA18 SPATA20 SPINT2 SPMAP2 SPMIP11 SPMIP8 SPPL3 SRP68 SRSF8 SSB SSPN SSR1 ST14 ST6GALNAC6 STAMBP STING1 STK11 STK32B STK36 STK38L STRA8 STRIP1 SUMO1 SUN5 SUSD2 SVBP SYCP3 SYNCRIP SYNJ2BP SYPL1 SYS1 SYT13 SYT17 SZRD1 TAF1B TAF1C TARBP1 TAS2R39 TBC1D13 TBCE TCFL5 TCHP TCOF1 TCTN3 TDRD15 TEC TECPR1 TEKT2 TEKT4 TESMIN TEX30 TGFB1 TGFB1I1 THRSP THUMPD1 TIMCC TIMD4 TLCD5 TLE2 TLE6 TLR10 TMBIM1 TMC7 TMEM101 TMEM134 TMEM150B TMEM151B TMEM161A TMEM201 TMEM231 TMEM237 TMEM245 TMEM248 TMEM254 TMEM268 TMEM79 TMEM82 TMF1 TNFSF9 TNNI3 TNP1 TNS4 TOM1 TOP1 TOR2A TP53I11 TP53TG5 TPCN2 TPSAB1 TPSG1 TRAF1 TRAF5 TRAPPC14 TRDMT1 TREML2 TRIB3 TRIM14 TRIM22 TRIM47 TRIM63 TRIM65 TRIM7 TRIM73 TRIR TRMT10B TSC22D4 TSGA10IP TSLIG3B TSLIG3C TSPAN9 TSSK4 TTC17 TTC7B TTLL11 TUBAL3 TUBB8B TUBG2 TVP23C TXLNA TXN2 TXNL4A TYROBP UBE2D1 UBE2D2 UBE2H UBIAD1 UBXN2B UBXN4 UCK1 UGT1A3 UHMK1 UHRF1 UNC119B UNC13B UNG UPK3B UQCC5 USP29 USP50 VAMP8 VANGL1 VANGL2 VASH2 VPS13D VPS28 VPS29 VPS33B VPS37B VRK1 VSTM2B VTN WASHC3 WDFY1 WDR11 WDR24 WDR43 WDR49 WDR7 WDR76 WDR86 WFDC2 WIPI2 WNT2 XPOT XYLB YEATS2 YIPF1 YPEL3 YTHDC2 YWHAG ZBP1 ZBTB17 ZBTB35 ZBTB46 ZC3H11A ZCCHC14 ZCCHC3 ZCCHC7 ZDHHC1 ZDHHC13 ZDHHC21 ZDHHC4 ZFHX2 ZFP1 ZFR ZIM2 ZNF107 ZNF124 ZNF211 ZNF212 ZNF217 ZNF22 ZNF233 ZNF235 ZNF26 ZNF266 ZNF268 ZNF280D ZNF282 ZNF286A ZNF316 ZNF326 ZNF341 ZNF354B ZNF414 ZNF431 ZNF44 ZNF451 ZNF474 ZNF485 ZNF506 ZNF525 ZNF552 ZNF556 ZNF580 ZNF589 ZNF593 ZNF619 ZNF627 ZNF669 ZNF71 ZNF717 ZNF724 ZNF737 ZNF761 ZNF808 ZNF839 ZNF845 ZNF862 ZNF90 ZNF92 ZNG1B ZNG1E ZNRF3 ZNRF4 ZRANB1 ZSCAN10 ZSCAN20 ZSCAN25 ZSWIM8 ZYG11B
Column: 13148_2025_1817_MOESM2_ESM.xlsx-Promoter_DMRs_UP_vs_Caucasian-gene_name

Paper: PMC11753045
